Paper: PMC6764826
Source: Rummagene, which extracts columns of genes from supplementary tables. Genes are given as human symbols even where the study used another organism, and not in the table's order.

Column: elife-49248-fig3-figsupp1-data1.xlsx-TNF-Unnamed_1; elife-49248-fig3-figsupp1-data1.xlsx-IL-6-Unnamed_1; elife-49248-fig3-data1.xlsx-IL-18-Unnamed_1; elife-49248-fig3-data1.xlsx-IL-1b-Unnamed_1; elife-49248-fig3-data1.xlsx-IL-1RA-Unnamed_1; and 4 more
Caption: Serum cytokine levels for all patient groups
Genes (6): TCN1, PSMA4, PSMB1, PSMA3, GLOD4, PSMA2
